Source: Rummagene, which extracts columns of genes from supplementary tables. Genes are given as human symbols even where the study used another organism, and not in the table's order.

Genes (12): ART3, NADK, NT5E, NRK, ART4, ZC3HAV1, PARP4, PNP, PARP15, PARP9, ART1, PARP10
Column: main.nxml--Enzyme
Caption: enzymes that are currently segregating in the human population at high frequencies (> 20%, **Table 3**)  Amino acid changing mutations of human NAD metabolic enzymes currently segregating at high frequency (> 20%) in the human population. Evolutionary rare changes based on negative PAM250 scores are in boldNRKNADKNT5EPNPART1ART3ART4PARP13PARP15PARP4PARP9PARP10

Genes (49): NMNAT3, NMNAT2, CD38, NMRK1, SIRT1, SIRT5, NUDT12, ART5, NUDT13, PARP11, NADK, NNMT, PARP14, SIRT4, ADPRS, TNKS, NMNAT1, QPRT, PARP15, PARP4, ART1, TNKS2, NAPRT, ART4, PARP12, BST1, PARP16, PARP1, ZC3HAV1, NAMPT, ADPRHL1, NT5E, NUDT9, TRPT1, ADPRH, PARP10, ART3, SIRT6, SIRT2, PARP2, PARP9, PARP6, PARP8, TIPARP, SIRT3, SIRT7, PNP, NADSYN1, PARP3
Column: mmc1.xls-Human_genes-Name_in_Study_Figure_2

Genes (50): PARP14, NNMT, PARP15, PARP6, NUDT13, PNP, TRPT1, PARP4, NMRK1, BST1, SIRT1, NUDT12, SIRT5, NAPRT, SIRT7, SIRT4, PARP16, ADPRH, PARP3, NMRK2, ART1, NADSYN1, SIRT3, NT5E, NMNAT1, CD38, ADPRS, ART5, NUDT9, PARP9, QPRT, NAMPT, PARP1, ZC3HAV1, SIRT2, PARP8, NADK, ART3, TNKS2, PARP12, ADPRHL1, NMNAT2, PARP11, TNKS, NMNAT3, PARP10, PARP2, SIRT6, ART4, TIPARP
Column: mmc1.xls-Human_genes-Common_Identifier

Paper: PMC4248024
